Gene lists read by software from the paper's tables and supplementary files (Rummagene). Names were converted to human gene symbols, whatever the organism studied; row order is not kept.

Genes (8): NCR3 TLR2 KLRG1 TLR7 TLR3 TLR4 TLR9 KLRK1
Column: v1.xml-Table_1-Receptor

Paper: PMC6269193
